Paper: PMC13594348
Gene lists read by software from the paper's tables and supplementary files (Rummagene). Names were converted to human gene symbols, whatever the organism studied; row order is not kept.

Column: 41467_2026_76885_MOESM1_ESM.pdf-1-Page_No
Genes (8): RPS20, RPS19, RPS23, RPS21, RPS25, RPS18, RPS26, RPS24
